Paper: PMC11267076
Source: Rummagene, which extracts columns of genes from supplementary tables. Genes are given as human symbols even where the study used another organism, and not in the table's order.

Column: mmc1.pdf-1-Gene_names
Genes (20): ADGRG2, AHNAK2, ALDH1A2, ANXA2, CCN3, CD34, CHODL, COL12A1, COL8A1, EPHA3, HTRA1, MYLK, NET1, PDGFRA, POSTN, SST, TCF7L2, TGFBI, TWIST2, ZFHX4

Column: mmc2.xlsx-leafS0S1-external_gene_name
Genes (69): ACTC1, AKR1D1, APP, CNMD, COL5A1, ECM2, EIF3A, FAU, FHOD3, FUS, GAPDH, GPC1, GPX1, HMGB2, HOXD12, HOXD13, HSPA8, ID1, IGFBP2, LASP1, MAP7D3, MDK, MEIS2, MEX3B, MFAP2, MSX1, MSX2, MYH10, NFIA, NIBAN1, NR2F2, NUCKS1, NUCLEOLIN, OST4, PCNA, PNN, PPIA, PPIG, PRRC2C, PRRX1, RACK1, RBBP6, RPL14, RPL18A, RPL22L1, RPL23A, RPL31, RPL32, RPL4, RPL7A, RPLP0, RPS13, RPS3A, RPS8, RRM2, SDC2, SEPTIN11, SERPINE2, SMOC1, SPARC, SPEN, STMN1, SVIL, TBX5, TMSB15B, TOP1, UBL5, ZC3H13, ZFHX3

Column: mmc2.xlsx-leafS0S1-ultimate_gene_name
Genes (72): ACTC1, AKR1D1, APP, BOD1L1, CNMD, COL5A1, ECM2, EIF3A, FAU, FHOD3, FUS, GAPDH, GPC1, GPX1, HMGB2, HOXD12, HOXD13, HSPA8, ID1, IGFBP2, LASP1, MAP7D3, MDK, MEIS2, MEX3B, MFAP2, MSX1, MSX2, MYH10, NFIA, NIBAN1, NR2F2, NUCKS1, NUCLEOLIN, OST4, PCNA, PNN, PPIA, PPIG, PRRC2C, PRRX1, PTMA, RACK1, RBBP6, RPL14, RPL18A, RPL22L1, RPL23A, RPL31, RPL32, RPL4, RPL7A, RPLP0, RPS13, RPS3A, RPS8, RRM2, SDC2, SEPTIN11, SERPINE2, SMOC1, SON, SPARC, SPEN, STMN1, SVIL, TBX5, TMSB15B, TOP1, UBL5, ZC3H13, ZFHX3

Column: mmc2.xlsx-leafS1S2-external_gene_name
Genes (82): AHR, ARL4C, ASPM, ATOH8, BCL11B, BTG1, BUB1B, CALB2, CASK, CDC20, CDH2, CDK1, CENPE, CENPF, CEP250, CKAP2, CLSTN1, CXCL14, DAAM1, DCLK1, DPYSL2, DUSP7, DYNC1H1, EMX2, FBRSL1, GFPT2, GNG10, HES4, HMGB1, HSP90AA1, HSPA2, HTRA1, INCENP, IQGAP1, IQGAP2, JAM3, KIF26A, KIF4B, KLF12, KPNA2, LDHA, LMNA, MAP1A, METRNL, MYO9A, NKD1, NPNT, NUSAP1, OLFM1, PCDH18, PIK3R1, PMEPA1, PTH2R, PTX3, RASGEF1B, RASSF1, RNF122, ROBO1, ROBO2, RUNX3, SDC3, SEMA6D, SGK1, SLIT1, SMC2, SRF, SST, THBS1, THY1, TMEM158, TMSB4X, TNMD, TPX2, TSPAN13, TUBA1B, TUBB2B, TUBB4B, TWIST1, TWIST2, TXN, UBE2C, ZEB2

Column: mmc2.xlsx-leafS1S2-ultimate_gene_name
Genes (86): AHR, ARL4C, ASPM, ATOH8, ATP2B2, BCL11B, BTG1, BUB1B, CALB2, CASK, CDC20, CDH2, CDK1, CENPE, CENPF, CEP250, CKAP2, CLSTN1, COL23A1, COL24A1, CXCL14, DAAM1, DCLK1, DPYSL2, DUSP7, DYNC1H1, EMX2, FBRSL1, GFPT2, GNG10, HES4, HMGB1, HSP90AA1, HSPA2, HTRA1, INCENP, IQGAP1, IQGAP2, JAM3, KIF26A, KIF4B, KLF12, KPNA2, LDHA, LMNA, MAP1A, METRNL, MKI67, MYO9A, NKD1, NPNT, NUSAP1, OLFM1, PCDH18, PIK3R1, PMEPA1, PTH2R, PTX3, RASGEF1B, RASSF1, RNF122, ROBO1, ROBO2, RUNX3, SDC3, SEMA6D, SGK1, SLIT1, SMC2, SRF, SST, THBS1, THY1, TMEM158, TMSB4X, TNMD, TPX2, TSPAN13, TUBA1B, TUBB2B, TUBB4B, TWIST1, TWIST2, TXN, UBE2C, ZEB2

Column: mmc2.xlsx-leafS3S4-external_gene_name
Genes (113): ACTN1, ADAMTS3, AKAP9, AKR1B10, ANXA5, APCDD1L, ASPN, ATF3, ATL1, BMP4, C3orf70, CCN3, CD24, CD81, CDH11, CHGB, CHODL, CKAP4, COL12A1, COL14A1, COL1A1, COL1A2, COL8A1, COL9A1, COL9A2, CPA6, CPE, CREB3L2, CRISPLD2, CSRP2, CTHRC1, CTSK, CYTL1, DAP, DKK3, DLX5, EEF1D, EPDR1, EYA4, FAM114A1, FAM3C, FBN2, FGFR2, FGFRL1, FIBIN, FKBP11, FKBP14, FNDC1, GAS2, GOLGB1, GPX7, HOXA13, HSP90B1, HSPB1, ID3, IFITM5, IGFBP4, ITGA11, ITM2B, KAZALD1, KDELR3, KLHL18, LMO7, LTBP1, LTBP2, MAFB, MAP1LC3C, MDFIC, MIA3, MYLK, NCAM1, NEK6, NET1, NEXN, NFIX, NRXN1, NUCB2, PDGFA, PDGFD, PDLIM5, PIEZO2, PMP22, PPIB, PPIC, PTN, RAB30, RASL11B, REEP5, RPL17, RPL26L1, RRBP1, RSPO3, SCX, SERF2, SERPINH1, SHISA2, SIX1, SPATS2L, SPON2, TENM3, TENT5A, TFPI2, TGFB3, TGFBI, THBS2, THBS4, TIPE3, TNC, TRIP11, TSC22D1, TUBAL3, VSTM4, ZNF521

Column: mmc2.xlsx-leafS3S4-ultimate_gene_name
Genes (117): ACTN1, ADAMTS3, AKAP9, AKR1B10, ANXA5, APCDD1L, ASPH, ASPN, ATF3, ATL1, BMP4, C1QTNF3, C3orf70, CCN3, CD24, CD81, CDH11, CHGB, CHODL, CKAP4, COL12A1, COL14A1, COL16A1, COL1A1, COL1A2, COL8A1, COL9A1, COL9A2, CPA6, CPE, CREB3L2, CRISPLD2, CSRP2, CTHRC1, CTSK, CYTL1, DAP, DKK3, DLX5, EEF1D, EPDR1, EYA4, FAM114A1, FAM3C, FBN2, FGFR2, FGFRL1, FIBIN, FKBP11, FKBP14, FNDC1, GAS2, GLIS2, GOLGB1, GPX7, HOXA13, HSP90B1, HSPB1, ID3, IFITM5, IGFBP4, ITGA11, ITM2B, KAZALD1, KDELR3, KLHL18, LMO7, LTBP1, LTBP2, MAFB, MAP1LC3C, MDFIC, MIA3, MYLK, NCAM1, NEK6, NET1, NEXN, NFIX, NRXN1, NUCB2, PDGFA, PDGFD, PDLIM5, PIEZO2, PMP22, PPIB, PPIC, PTN, RAB30, RASL11B, REEP5, RPL17, RPL26L1, RRBP1, RSPO3, SCX, SERF2, SERPINH1, SHISA2, SIX1, SPATS2L, SPON2, TENM3, TENT5A, TFPI2, TGFB3, TGFBI, THBS2, THBS4, TIPE3, TNC, TRIP11, TSC22D1, TUBAL3, VSTM4, ZNF521

Column: mmc2.xlsx-leafS5S6-external_gene_name
Genes (81): ACKR3, ADGRL2, AGPAT5, AKAP12, ALDH1A2, ALDH1A3, ANGPT2, ANOS1, AQP1, ATP2B4, BANP, BMP5, CA10, CD47, CD99, CHST15, CKB, COL20A1, COL4A1, COL6A1, COL6A2, COL6A3, CRLF1, CTSV, CXCL12, CYP1B1, DCBLD2, DCN, DENND2A, DLK1, DNAAF9, DOCK9, EBF2, EBF3, EDNRA, EGFL6, EPHA3, FABP5, FGFR3, FHL3, FRZB, GDPD4, GLIPR2, GPC4, GPM6B, GPX3, HEYL, HIC1, HMGCR, KCNMB4, LAMA4, LAMB1, LFNG, LHFPL6, LIFR, LSAMP, LUZP2, LY6E, MEOX2, MMP27, NRP1, PHACTR1, PHLDA2, PLOD1, POSTN, PXDN, RASSF2, RDH10, RGS3, RHOJ, RPS24, SPOCK3, SPRY2, SYNE1, TCF12, TCF7L2, TGFB2, TIMP3, TSKU, VCAN, VLDLR

Column: mmc2.xlsx-leafS5S6-ultimate_gene_name
Genes (83): ACKR3, ADGRL2, AGPAT5, AKAP12, ALDH1A2, ALDH1A3, ANGPT2, ANOS1, AQP1, ATP2B4, BANP, BMP5, CA10, CD47, CD99, CENPV, CHST15, CKB, COL15A1, COL20A1, COL4A1, COL6A1, COL6A2, COL6A3, CRLF1, CTSV, CXCL12, CYP1B1, DCBLD2, DCN, DENND2A, DLK1, DNAAF9, DOCK9, EBF2, EBF3, EDNRA, EGFL6, EPHA3, FABP5, FGFR3, FHL3, FRZB, GDPD4, GLIPR2, GPC4, GPM6B, GPX3, HEYL, HIC1, HMGCR, KCNMB4, LAMA4, LAMB1, LFNG, LHFPL6, LIFR, LSAMP, LUZP2, LY6E, MEOX2, MMP27, NRP1, PHACTR1, PHLDA2, PLOD1, POSTN, PXDN, RASSF2, RDH10, RGS3, RHOJ, RPS24, SPOCK3, SPRY2, SYNE1, TCF12, TCF7L2, TGFB2, TIMP3, TSKU, VCAN, VLDLR

Column: mmc2.xlsx-leafS5S7-external_gene_name
Genes (110): ADAMTS1, ADAMTS15, ANGPTL1, ANK2, ANK3, ANXA1, ANXA2, ANXA6, BICC1, BIN1, C1QTNF2, CAB39L, CAVIN1, CCDC80, CD34, CD44, CERCAM, COL5A2, CRHBP, CRISPLD1, CST3, DAB2, DCX, DHRS3, DPYSL3, DST, DUSP10, ECRG4, EFEMP1, EGFR, EMILIN2, EPB41L3, FAP, FAT4, FBLN1, FBLN2, FBN1, FGF18, FILIP1, FN1, FST, FSTL1, FXYD6, FZD4, GAP43, HOXA9, ID2, ID4, IGFBP5, IL17REL, JCAD, KERA, KLF2, KLF6, LAPTM4A, LBH, LDB2, LRRC17, MACROH2A1, MAN2B2, MAP1B, MFAP5, MMP2, MNX1, MRAS, MT-ATP6, MT-CYB, MT-ND5, MUSTN1, NELL2, NFASC, NFIB, NKAIN2, NKAIN4, NPR3, NREP, NSG2, OGN, OLFM3, OSBPL5, OSR1, PHEX, PLAC9, PLPP3, RBPJ, RHOB, RTN1, S100A6, SCARA5, SDK1, SFRP2, SKI, SLC38A2, SMOC2, SPTAN1, SPTBN1, SULF1, SULF2, TGFBR3, TIMP2, TMEM100, TMEM254, TMEM26, UCHL1, UPK3A, USP36, UTRN, VIM, WNT11, WNT5A

Column: mmc2.xlsx-leafS5S7-ultimate_gene_name
Genes (116): ADAMTS1, ADAMTS15, AHNAK2, ANGPTL1, ANK2, ANK3, ANXA1, ANXA2, ANXA6, BICC1, BIN1, C1QTNF2, CAB39L, CAVIN1, CCDC80, CD34, CD44, CERCAM, COL5A2, CRHBP, CRISPLD1, CST3, DAB2, DCX, DHRS3, DKK2, DPYSL3, DST, DUSP10, ECRG4, EFEMP1, EGFR, EMILIN2, EPB41L3, FAP, FAT4, FBLN1, FBLN2, FBN1, FGF18, FILIP1, FN1, FST, FSTL1, FXYD6, FZD4, GAP43, GPC2, HOXA9, ID2, ID4, IFITM3, IGFBP5, IL17REL, JCAD, KERA, KLF2, KLF6, LAPTM4A, LBH, LDB2, LRRC17, MACROH2A1, MAN2B2, MAP1B, MFAP5, MMP2, MNX1, MRAS, MT-ATP6, MT-CYB, MT-ND5, MUSTN1, NELL2, NFASC, NFIB, NKAIN2, NKAIN4, NPR3, NREP, NSG2, OGN, OLFM3, OSBPL5, OSR1, PHEX, PLAC9, PLPP3, RBPJ, RHOB, RTN1, S100A6, SCARA5, SDK1, SFRP2, SKI, SLC38A2, SMOC2, SPTAN1, SPTBN1, SULF1, SULF2, TGFBR3, TIMP2, TMEM100, TMEM254, TMEM26, TUBB2A, UBB, UCHL1, UPK3A, USP36, UTRN, VIM, WNT11, WNT5A

Column: mmc3.xlsx-Feuil1-external_gene_name
Genes (130): ACTN1, ADD3, ADGRG2, AHCY, AKAP12, AKR1D1, ALCAM, ALDH1A2, ALDH1A3, ANXA2, BCL11B, BZW2, CALD1, CCDC80, CCN3, CD34, CD99, CDH11, CHGB, CHODL, CLSTN1, COL12A1, COL14A1, COL1A1, COL1A2, COL3A1, COL5A1, COL6A2, COL6A3, COL8A1, COTL1, CPA6, CRHBP, CRISPLD1, CSRP2, CST3, CTHRC1, CXCL12, CXCL14, DCN, DKK3, EBF2, EBF3, ECRG4, EGFL6, EPHA3, FBLN1, FGFR2, FGFR3, FIBIN, FN1, FRZB, FSTL1, GAP43, GAS2, GDPD4, GJA1, HIC1, HMGB1, HSP90AA1, HTRA1, ID2, ITGA11, JAM3, KERA, KLF2, LIFR, LMO4, LRRC17, LUM, LY6E, MAFB, MDK, MFAP5, MMP2, MT-ND6, MYLK, NBL1, NET1, NREP, PDGFD, PHLDA2, PLAC9, PLOD1, PLPP3, PMP22, POSTN, PRRX1, PTN, RASGEF1B, RNF122, S100A10, S100A6, SCX, SDC2, SEC61B, SERPINE2, SFRP2, SHISA2, SIX1, SPARC, SPON2, SPRY2, SRPX, SST, STMN1, TAC1, TCF7L2, TENM3, TGFB2, TGFBI, THBS4, TMEM158, TMSB15B, TMSB4X, TNMD, TPM1, TUBA1A, TUBA1B, TUBAL3, TUBB2B, TWIST1, TWIST2, TXN, UGDH, VCAN, VIM, ZEB2, ZFHX3, ZFHX4

Column: mmc3.xlsx-Feuil1-ultimate_gene_name
Genes (133): ACTN1, ADD3, ADGRG2, AHCY, AHNAK2, AKAP12, AKR1D1, ALCAM, ALDH1A2, ALDH1A3, ANXA2, BCL11B, BZW2, CALD1, CCDC80, CCN3, CD34, CD99, CDH11, CHGB, CHODL, CLSTN1, COL12A1, COL14A1, COL1A1, COL1A2, COL3A1, COL5A1, COL6A2, COL6A3, COL8A1, COTL1, CPA6, CRHBP, CRISPLD1, CSRP2, CST3, CTHRC1, CXCL12, CXCL14, DCN, DKK3, EBF2, EBF3, ECRG4, EGFL6, EPHA3, FBLN1, FGFR2, FGFR3, FIBIN, FN1, FRZB, FSTL1, GAP43, GAS2, GDPD4, GJA1, HIC1, HMGB1, HSP90AA1, HTRA1, ID2, ITGA11, JAM3, KERA, KLF2, LIFR, LMO4, LRRC17, LUM, LY6E, MAFB, MDK, MFAP5, MMP2, MT-ND6, MXRA5, MYLK, NBL1, NET1, NREP, PDGFD, PHLDA2, PLAC9, PLOD1, PLPP3, PMP22, POSTN, PRRX1, PTMA, PTN, RASGEF1B, RNF122, S100A10, S100A6, SCX, SDC2, SEC61B, SERPINE2, SFRP2, SHISA2, SIX1, SPARC, SPON2, SPRY2, SRPX, SST, STMN1, TAC1, TCF7L2, TENM3, TGFB2, TGFBI, THBS4, TMEM158, TMSB15B, TMSB4X, TNMD, TPM1, TUBA1A, TUBA1B, TUBAL3, TUBB2B, TWIST1, TWIST2, TXN, UGDH, VCAN, VIM, ZEB2, ZFHX3, ZFHX4
